Source: Rummagene, which extracts columns of genes from supplementary tables. Genes are given as human symbols even where the study used another organism, and not in the table's order.

Genes (10): F8, F9, F5, F2, F12, F10, ATP5PF, F3, F11, F7
Column: 41598_2025_Article_22802.nxml-Table_8-Unnamed_0; 41598_2025_Article_22802.nxml-Table_12-Unnamed_0

Paper: PMC12618514
